Paper: PMC5728719 (part 4 of 6)
Source: Rummagene, which extracts columns of genes from supplementary tables. Genes are given as human symbols even where the study used another organism, and not in the table's order.

Column: elife-28415-fig2-data1.xlsx-15_Front_v_13_Trailer_DE_up_txt-Name
Genes (314): ABCA13, ABHD3, ACSL5, ACTA1, ACTC1, ACTG2, ACTN2, ADAMTS3, ADIPOQ, ADTRP, AGBL1, AGMO, AGT, AIFM3, AKAP14, ALPK2, AMPD1, ANGPT1, ANGPT2, ANKRD42, ANXA1, AQP8, ARHGAP20, ARHGAP22, ARX, ASB12, ASB15, ASB2, ATRNL1, ATXN1, B3GAT2, BAMBI, BARX1, BCAS1, BEST1, BEST3, BMP15, C21orf58, C7, CA7, CACNA1C, CACNA2D2, CALCRL, CALD1, CAPN14, CAPN8, CARMIL3, CASR, CBLN2, CCDC198, CCM2L, CCN4, CDH5, CEMIP, CFAP90, CHRDL1, CLDN20, CLIC5, CLUL1, COL19A1, COL3A1, CORO2A, CPEB2, CPED1, CRYBA2, CSPG4, CSRP2, CSRP3, CTNNA3, CXCR5, CYTL1, DDC, DENND2D, DES, DLL4, DLX1, DLX6, DNAH9, DNAJC6, DUSP29, DYNLT5, EDN1, EPN3, EVI2A, EXPH5, F13A1, F8, FAM181A, FAM20A, FAM81A, FAS, FBLN5, FES, FGF1, FGL1, FHL1, FHL5, FILIP1L, FKBP1B, FLT1, FMNL1, FMO3, FOXE3, GABRG2, GABRG3, GASK1B, GATA4, GATA5, GDF5, GHDC, GLDN, GLIS1, GNG13, GPC3, GPR143, GPR146, GPR88, GREM1, GRK5, GSC, GTF2A1L, GUCY1A2, GUCY2C, HAND1, HCN4, HEG1, HGD, HGFAC, HHATL, HHEX, HK3, HRG, HSPB1, HSPB7, HTR1F, HTR2C, HTRA3, HUNK, IGSF5, IL18R1, INHA, IPCEF1, ITGB5, ITIH2, JUN, KAZALD1, KCNA5, KCNK9, KCNS1, KCTD14, KDR, KLHL4, KLHL6, KYNU, LAT2, LHX1, LMO2, LMOD2, LRFN5, LRRC2, LUM, MAB21L1, MAEL, MALRD1, MARCO, MCTP1, MECOM, MEIG1, MME, MMP2, MMRN1, MOV10, MT4, MUC5AC, MYBPC3, MYH14, MYL2, MYL3, MYO15A, MYOD1, MYOM1, MYOM3, NCOA2, NEDD9, NEXN, NKX2-6, NKX2-8, NPBWR1, NPY5R, NRG1, NTN4, NUAK2, OBSCN, OR5AS1, OSGIN1, OTC, OTOA, PCP4, PDGFB, PDZD2, PHC3, PIGG, PLAU, PLCD4, PLEK2, PLN, PLVAP, POPDC2, POU1F1, POU2F3, PPM1E, PRDM6, PXDNL, RAC2, RASD2, RASGRP1, RASGRP3, RASSF5, RBM24, RBPMS2, RD3L, RDH10, RELL2, REM1, RERG, RGS6, RGS7, RHOC, RIBC2, RNF212, RRAD, RS1, RYR2, S1PR4, SANBR, SEMA6A, SH2D5, SH3BGR, SH3TC1, SHISAL1, SIAH3, SIM2, SKAP1, SLC13A5, SLC25A12, SLC35D3, SLC45A3, SLC5A7, SLC6A19, SLC6A6, SLC6A7, SLC8A1, SMAD6, SMARCA4, SMPX, SMYD1, SNAI1, SNTG2, SOX18, SPNS3, SPTB, STEAP3, STK31, STK32B, SYNPO2, SYT10, TACR3, TAGLN, TBX20, TBX3, TBXA2R, TC2N, TECRL, TET3, TEX55, TFAP2C, TFPI2, TGFB3, TIE1, TIFA, TIMP3, TLX1, TM4SF19, TMEM196, TMEM8B, TMPRSS4, TNFRSF1B, TNN, TNNC1, TNNI1, TNNI3K, TNNT2, TNR, TOPAZ1, TRIM55, TRPC5, TRPM8, TSC22D3, TSPAN1, TSPAN19, TTN, UNC45B, UNC5B, VCAM1, VIT, VSX1, VWA3B, VWF, WNT4, WNT5A, XIRP1, XPNPEP2, ZAP70, ZNF536

Column: elife-28415-fig2-data1.xlsx-15_Front_v_15_Leader_DE_dn_txt-Name
Genes (120): ADAMTS10, ADAMTSL1, ADGRB1, ADGRB2, ADGRB3, ADRA1B, AGR3, AK9, AMIGO3, ANKDD1B, ANKFN1, ANKRD22, AR, ATP7B, BATF, BPIFB3, BRINP2, CALHM5, CAPS2, CAV1, CDH18, CDHR3, CRACDL, CYSLTR1, CYTH4, DAZL, EOMES, F7, FAM3D, FOXG1, GABRA4, GABRB3, GALNT17, GCNT4, GHRH, GPM6A, GPR157, GPR37L1, GRB14, GREM2, GRM3, GRP, HNMT, HRH3, IGSF11, IL1RAPL1, IL20RA, IL22RA1, KCNE4, KCNK3, KIT, LCAT, LRRC3B, MAPK10, MARVELD3, MGAT5B, MGST2, MID2, MKX, MPEG1, MUSK, MYT1, NCF4, NEB, NEUROD1, NFASC, NHLH1, NIPAL4, NOL4, NPBWR2, NRG2, NRXN3, NTN1, NTN3, NYAP2, P2RY2, PLEKHG5, PLEKHS1, PPM1J, PPP2R2C, PRDM12, PTH, RBM44, RGS8, RORB, RSPO3, RUNDC3A, SACK1B, SAMSN1, SBK3, SCGN, SDHC, SEC16B, SELP, SLC12A3, SLC1A3, SLC22A16, SLC24A2, SLC35F4, SLCO4A1, SOX10, SRMS, SSTR3, ST18, STAC, STK32C, STMN2, SUSD3, SYNDIG1, SYNDIG1L, SYT13, SYT16, TAGLN3, TAT, TG, TMC5, TMEM132B, TMEM163, WSCD2, ZPLD1

Column: elife-28415-fig2-data1.xlsx-15_Front_v_15_Leader_DE_up_txt-Name
Genes (153): ABCA7, ABLIM2, ACP3, ACTA1, ACTC1, ADAM8, ADAMTS7, ADCY8, AGMO, ALPK1, AMPD1, ANKEF1, ANKRD60, APOBEC2, ARX, ASB15, ASB2, B3GAT2, BCL11A, BEST3, C1orf116, C20orf96, C7, CALCA, CARMIL3, CASR, CASZ1, CCN4, CDH5, CDH7, CFAP184, COL7A1, COLQ, CRB1, CRYBA2, CSGALNACT1, CSMD1, CSRP2, CYP17A1, DDC, DHRS9, DNAH1, DRD2, FBXO16, FGG, FHL1, FOXE3, FOXG1, GABRA5, GAD2, GAL3ST1, GLDN, GLIS1, GOLPH3L, GPRIN3, GRIN3A, GTF2A1L, GUCY2C, HCN4, HIVEP2, HNF1A, HPSE, HSPB1, HTRA3, IFIH1, IL13RA2, ITIH5, KCNJ15, KCNJ8, KDR, KIAA0513, KLHL31, KLHL4, KLHL6, KNDC1, LAMC3, LDB3, LGALS2, LGR6, LMX1A, LRRC56, MAPT, MARCO, MBP, MCMDC2, MGP, MROH1, MSS51, MYBPC3, MYH14, MYL2, MYO15A, NAALAD2, NAV3, NDP, NEU4, NINJ2, NUAK2, NXNL1, NXPH2, OR5AS1, OTOA, OTOGL, OTOP1, OVCH2, PCGF5, PEX5L, PIK3AP1, PPDPFL, PPEF1, PPM1L, PRDM6, RAB11FIP5, RBPMS2, RCAN2, RIPK4, RNF212, RYR2, SACK1G, SCIN, SCTR, SCUBE2, SH3TC2, SHISA3, SIGIRR, SIM2, SLC4A11, SLC67A1, SLC6A11, SMPX, SMYD1, SNAP25, SNX18, SPNS3, STK32A, TAP1, TBX20, TBXA2R, TC2N, TEX55, TMEM82, TNNC1, TNNI2, TTLL2, TTN, UBXN11, UNC5D, UNC93A, UTS2R, VWF, XIRP1, XPNPEP2, ZNF488

Column: elife-28415-fig2-data1.xlsx-15_Front_v_15_Trailer_DE_dn_txt-Name
Genes (301): ACACB, ADAM19, ADAMTS13, ADAMTS2, ADAMTS20, ADAMTSL1, ADGRB1, ADGRB3, AFF3, AGR3, AMIGO3, ANOS1, AOAH, AR, ASS1, ASTN1, ATP10B, ATP7B, BAIAP2L2, BATF, BPIFB3, BPIFB4, BRICD5, BRINP2, BRINP3, BTBD17, C6orf163, C9orf152, CA12, CACNA2D3, CALB1, CALHM5, CAPS2, CAV3, CBLN4, CCDC170, CCDC180, CCDC60, CDH10, CDH12, CDH22, CDH7, CERKL, CETP, CFAP52, CHGA, CHRNA1, CHRNA10, CHRNA3, CHRNB4, CLCA2, CLEC19A, COL15A1, COL17A1, COL8A1, COL9A3, CORIN, CRACDL, CREB3L3, CRHR1, CRNN, CRYAB, CRYBA4, CRYBB1, CSMD3, CYSLTR1, DACT2, DAGLA, DMRTB1, DNASE2, DOCK8, DTX4, EDNRB, EFHB, ELAVL2, ELAVL4, ELF3, EPHA4, EYA4, F7, FAM163B, FAM3B, FCER2, FGD4, FGF10, FGF16, FHAD1, FMN2, FOXD1, FOXG1, FOXN4, FRMPD1, FSD2, GABRB3, GABRE, GABRR2, GABRR3, GADL1, GAL3ST1, GALNT17, GALNT9, GAP43, GCNT4, GDF10, GFRA2, GFRAL, GLRB, GNA14, GNG13, GOLGA7B, GPD1, GPM6A, GPR119, GPR157, GPR20, GPR37L1, GRB14, GRID2, GRIN1, HBG1, HCK, HES6, HMGCS2, HMX1, HMX2, HRH3, HS3ST4, IGSF11, IGSF9, IL1RAPL1, IL20RA, IL2RG, INSC, ISM1, KATNAL2, KCNK3, KCNK5, KCNQ3, KCNS2, KIAA1755, KIF19, KIT, KLF9, KLHL40, LAMP3, LCAT, LMX1A, LMX1B, LOX, LPAR3, LRRC17, LRRN2, LTK, MAMDC2, MAP1A, MAP1B, MAPK10, MAPK8IP1, MATN1, MEP1B, MGAT5B, MGST2, MID2, MLANA, MLC1, MMD2, MOB3C, MOXD1, MUC13, MYO1H, MYRIP, MYT1, NALF2, NCALD, NEB, NECAB1, NEFH, NEUROD1, NEUROD4, NFASC, NHLH1, NIPAL4, NKD1, NOL4, NOS1, NR2E3, NRCAM, NRG2, NRIP3, NRXN3, NT5C1A, NTN3, NTRK1, NTSR1, NYAP2, OPN3, OPRD1, OPRL1, OTOR, PADI1, PADI3, PDE4DIP, PDE6H, PIGR, PJVK, PKDCC, PLCXD1, PLEKHG5, PLEKHS1, PLP1, PNPLA2, POU4F3, PPFIA4, PPM1J, PPP1R17, PPP1R1C, PPP2R2C, PRDM12, PRKG2, PROK2, PSCA, PTH, RAI1, RAX2, RFX8, RGS1, RGSL1, RHOBTB3, RIN3, RSAD2, RSPO3, RTN4R, RUNDC3A, SACK1B, SAMD5, SAMSN1, SCG3, SCGN, SELP, SEMA6B, SEMA7A, SEZ6L, SFRP5, SGIP1, SHC4, SHOC1, SLC12A1, SLC12A3, SLC1A3, SLC24A2, SLC26A6, SLC29A4, SLC6A1, SLC7A14, SLCO4A1, SMPD3, SOX10, SOX2, SPIRE2, SPTLC3, SRMS, SRRM3, SSC4D, SSTR3, ST18, STAC, STK32C, STMN2, SYNDIG1L, SYT16, SYT7, TAFA1, TAGLN3, TEKT2, TENT5D, TLR4, TLX2, TMC5, TMEM132B, TMEM132E, TMEM163, TNFRSF13B, TNFRSF19, TNNT3, TRAPPC3L, TRARG1, TRPC7, TRPM3, TRPV3, TSGA10, UMODL1, USH1C, USH1G, VEGFD, WDFY4, WFIKKN2, WNT7B, WSCD2, XRRA1, ZBBX, ZIC1

Column: elife-28415-fig2-data1.xlsx-15_Front_v_15_Trailer_DE_up_txt-Name
Genes (293): ABCA1, ABCA7, ABCC2, ACP3, ACTA1, ACTC1, ACTG2, ADAMTS9, ADAMTSL3, ADAP2, ADCY1, ADGRL4, ADORA2A, AGR2, AMPD1, ANGPT2, AQP8, ASB12, ASB15, B3GALT5, BAMBI, BCAS1, BCL11A, BTNL2, C1QTNF12, C6orf58, C7, CALD1, CAP2, CAPN14, CAPN8, CARMIL3, CASR, CCDC198, CCM2L, CCN4, CCNA1, CD40, CDH13, CDH8, CFAP161, CH25H, CHAT, CHRDL1, CLBA1, CLDN20, COLEC11, CPLX1, CRB2, CSPG4, CSRP1, CSRP3, CTNNA3, CUEDC1, CWH43, CX3CL1, CYP17A1, DAW1, DDC, DENND2D, DES, DIPK2B, DLX6, DNAH5, DRD5, DUSP26, EDN1, EGR1, EN1, ERICH3, ESYT3, FAS, FBLN5, FEV, FGF8, FGFRL1, FHL5, FKBP1B, FLT1, FMOD, FOXE3, GABRG2, GAD2, GASK1B, GATA4, GATA5, GATA6, GLDN, GLIS1, GLIS3, GPR146, GSC, GUCY2C, GYPC, HAL, HAND1, HAVCR1, HHEX, HK3, HLX, HOXA3, HROB, HSD17B2, HSPB1, HSPB7, HTR2C, HTR4, IGSF5, IL13RA2, IL1RAPL2, IPCEF1, IRF1, KAZALD1, KCNA5, KCNC1, KCNIP1, KCNS1, KCTD12, KDR, KIAA0040, KLHL31, KLHL4, KLHL6, KRT5, KYNU, LDB3, LDHA, LGALS2, LIX1, LMO2, LMOD2, LOXL4, LRAT, LRFN2, LRRC2, LRRC56, LY86, MAB21L1, MALRD1, MARCO, MASP2, MECOM, MEF2C, MEIG1, MGP, MMP9, MMRN1, MMRN2, MSS51, MT4, MUC5AC, MXRA5, MYBPC3, MYH14, MYL1, MYL2, MYO15A, MYO5C, MYOCD, MYOM1, NAALAD2, NEDD9, NEXN, NFIB, NKX2-5, NKX2-6, NKX2-8, NMNAT3, NOG, NR3C1, NSMF, NTN4, NXNL1, NXPH2, OBSCN, OR5AS1, OSGIN1, OTC, OTOA, OTOP1, OVCH2, PDGFRB, PDLIM1, PERM1, PIEZO2, PIGG, PIK3C2G, PIK3R6, PIM1, PLAU, PLB1, PLD5, PLEK2, PLEKHN1, PLVAP, POLR3K, POU1F1, PPARGC1A, PPDPFL, PPEF1, PPFIA2, PPM1E, PPP1R14C, PRDM6, PRICKLE1, PRKCH, PROC, PROK1, PROZ, RAB43, RASGRP1, RASGRP3, RASSF5, RBM46, RBPMS2, RCSD1, REM1, RFX4, RFX7, RIBC2, RIPPLY2, RIPPLY3, RNF150, RNF212, RS1, RSPH9, RUNX2, SANBR, SCML2, SCTR, SH3TC1, SHISAL1, SIAH3, SIGIRR, SLC1A6, SLC39A14, SLC45A3, SLC5A1, SLC5A7, SLC6A11, SLC6A7, SLCO2B1, SMAD6, SMARCA4, SMPX, SMYD1, SOD3, SORBS1, SPINK5, SPRY2, SPTB, SPTBN5, STAB2, STEAP3, SYTL3, TACR3, TAGLN, TBX20, TET3, TEX55, TFCP2L1, TGM2, TINAGL1, TMCC3, TMEM196, TMEM268, TMEM82, TMPRSS4, TNFSF11, TNNC1, TNR, TPBGL, TRABD2A, TRIB1, TRIM55, TRPC5, TSC22D3, TSHZ2, TSPAN19, TTLL2, UBXN11, UNC45B, UNC93A, UPB1, UTS2R, VGLL2, VIT, VWF, WNT5A, XIRP1, XK, XPNPEP2, ZDHHC2

Column: elife-28415-fig2-data1.xlsx-15_Leader_v_13_Trailer_DE_dn-Name
Genes (160): ABI3BP, ABLIM2, ADAM8, ADAMTS2, ADAMTS7, ADCY8, ADGRD2, ALOX5AP, ANKRD60, ANXA13, ARMC3, ASB11, ASTN1, BFSP2, C1S, C1orf116, CABP7, CALCA, CATSPERE, CCDC170, CDH10, CDH7, CFAP184, CFAP65, COL7A1, COL9A1, COL9A3, COLQ, CRHR1, CRNN, CSGALNACT1, CSMD1, CYP17A1, DACT2, DHRS9, DMRT3, DRAXIN, EDNRB, EPHX4, ERP27, FABP7, FRS3, FYB2, GABRA5, GAD2, GAL3ST1, GALNT6, GBE1, GDF10, GJB1, GOLPH3L, GPRIN3, GRIA3, GRIN3A, HABP2, HEBP2, HIVEP2, HNF1A, HPSE, IFITM3, IL13RA2, IQSEC3, ITGA2, ITPK1, JAKMIP1, KCNJ15, KCNJ8, KIAA0513, KLHL1, LGALS2, LGR6, LMX1A, LRIG1, MAMDC2, MAP3K19, MBP, MCMDC2, MLC1, MOXD1, MSLN, MSS51, MUC13, MYL4, MYO1H, MYO7A, MYRIP, NAALAD2, NAV3, NDP, NEU4, NEURL1, NINJ2, NIPAL1, NOG, NOX3, NR4A2, NYX, OTOGL, P2RY4, PAPPA, PAQR7, PAX3, PCGF5, PGAP3, PIK3AP1, PLP1, PLXNA4, POLR3G, PPDPFL, PPEF1, PPM1L, PSCA, PSTPIP2, PTPN6, PTPRQ, RANBP3L, RAP1GAP2, RBPJL, RDH8, REDIC1, RIPK4, RNF213, RPRML, RTN4R, SACK1A, SACK1G, SCIN, SCUBE2, SEMA7A, SEZ6L, SHISA3, SHOC1, SLC15A2, SLC16A8, SLC6A11, SLC6A5, SMPD3, SNX18, SOX10, SOX13, SRGN, STK32A, TAFA5, TAL2, TDRD6, THSD1, TMEM116, TMPRSS13, TRPC3, TRPC7, TRPM3, TRPV4, UBXN11, UNC93A, USF1, USP13, VIL1, VWC2, WNT7B, ZIC1

Column: elife-28415-fig2-data1.xlsx-15_Leader_v_13_Trailer_DE_up-Name
Genes (171): ABCA13, ABHD3, ACSL5, ACTG2, ADAMTS13, ADRA1B, ADTRP, AGT, AKAP14, ALPK2, AMH, ANKDD1B, ANKFN1, ANKRD42, ANKS4B, ANTXR1, ARHGAP20, ASB14, ASIC4, ATP12A, ATP7B, BLK, C1QTNF6, C21orf58, CA7, CACNA2D4, CALD1, CCDC198, CDYL2, CEBPB, CEMIP, CHRDL1, CLDN20, COL19A1, COL3A1, CORIN, CREB3L3, CYTH4, CYTL1, DAZL, DLX1, DLX6, DNAH9, DNAJC6, DOK2, DUSP8, EDN1, EOMES, EXPH5, F13A1, F7, F8, FAM3D, FAM81A, FBLN5, FGF1, FGF4, FHL5, FILIP1L, FLT1, FSTL3, GABRA4, GABRG3, GATA5, GNG13, GPC3, GREM1, GSC, HAND1, HAP1, HEG1, HGD, HRH3, HTR2C, IL1RAPL1, IL22RA1, ITGB5, ITIH2, KCNA2, KCNH1, KCNH2, KCNK9, KCNS1, KLF2, KRT5, LAT2, LRRC3B, LRRN3, LRTM1, LUM, MAEL, MAT1A, MECOM, MEIG1, MISP, MKX, MLPH, MMRN1, MOB3C, MOV10, MYOM3, MYT1, NEDD9, NKX2-6, NKX2-8, NOL4, NPBWR2, NRG2, NT5M, NYAP2, OBSCN, ODF1, OR11A1, PCSK4, PDGFB, PDZD2, PGLYRP2, PHC3, PJVK, PLCB2, PLEK2, PLEKHG5, POPDC2, PPFIA4, PPM1F, PTPRR, RBM44, RERG, RGS22, RGS4, SEC16B, SHH, SLC26A6, SLC35F4, SLC6A6, SLC6A7, SNAI1, SNCA, SOCS2, SRMS, SRRM3, SSC4D, SSTR3, STEAP3, STK32B, STMN3, SUSD4, SYT13, SYT4, TACSTD2, TBX6, TFPI2, TG, TMED8, TMEM59L, TMEM8B, TMPRSS11D, TNFRSF1B, TNR, TRIM55, TRPC6, TRPM8, TSPAN1, VCAM1, VIT, VSX1, VWA3B, XAF1, YJEFN3, ZAP70, ZNF536

Column: elife-28415-fig2-data1.xlsx-15_Leader_v_15_Trailer_DE_dn-Name
Genes (150): ABI3BP, ABLIM2, ADAM8, ADAMTS7, ADCY8, ALPK1, ANKRD33B, ASTN1, BAIAP2L2, C1orf116, C20orf96, C6orf163, CA12, CA13, CALCA, CASZ1, CATSPERE, CAV3, CBLN4, CCDC60, CDH10, CDH4, CDH7, CERS3, CHRNA10, CHRNB4, COL9A3, COLQ, CRHR1, CRNN, CSGALNACT1, CSMD1, DACT2, DHRS9, DMRTB1, DRD3, DYNC1I1, EDNRB, EFHB, EPHX4, FGF16, FRMPD1, FRS3, FSD2, FSTL5, GABRA5, GADL1, GAL3ST1, GATAD2B, GDF10, GNG13, GOLPH3L, GPD1, GPR20, GPRC5B, GPRIN3, HCN2, HPSE, HS3ST5, IFIH1, INSC, ISM1, ITGA2, ITIH5, KCNH7, KCNJ8, KIAA0513, LINGO2, LMX1A, LPAR3, MAMDC2, MAP3K19, MBP, MC5R, MCMDC2, MEP1B, MOXD1, MUC13, MYRIP, NALF2, NDP, NEU4, NINJ2, NOX3, NRIP3, NTRK1, NTSR1, OTOGL, PADI1, PADI3, PAQR7, PAX3, PCGF5, PDE4DIP, PDE6H, PGR, PKD1L3, PLP1, PNPLA2, PPM1L, PPP1R1C, PSCA, RAP1GAP2, RDH8, RFX8, RGS1, RIPK4, RSAD2, RYR2, SACK1G, SBK1, SCG3, SCIN, SCUBE2, SEMA7A, SEZ6L, SGPP2, SHISA3, SHOC1, SLAIN1, SLC15A2, SLC4A4, SLC6A1, SLC7A14, SNAP25, SNX18, SOX10, SPIRE2, STK32A, THSD1, TIE1, TLR4, TMEM116, TMEM132E, TMSB10, TNNI2, TNNT3, TRAPPC3L, TRPC7, TRPM2, TRPM3, TTN, UNC5D, USF1, USP13, VIL1, VWC2, WNT7B, XRRA1, ZIC1

Column: elife-28415-fig2-data1.xlsx-15_Leader_v_15_Trailer_DE_up-Name
Genes (112): ABCA1, ACSBG1, ACSBG2, ADAMTSL3, ADAP2, ADCY1, ADORA2A, ADRA1B, AGR2, AK9, ANKFN1, B3GNT4, BLK, C1QTNF12, CCDC198, CD93, CDH13, CEBPB, CFAP73, CFAP77, CHAT, CHRDL1, CIDEA, CLBA1, COLEC11, CTNNA3, CX3CL1, DAW1, DIPK2B, DOCK3, DOK2, DRD5, EDN1, EGR1, EN1, ERICH3, ESYT3, FBLN5, FBXW4, FGF8, GABRA4, GATA5, GATA6, GHRH, GRIN2A, GRM3, GRP, GSC, HOXA3, IL18, IL1RAPL2, IRF1, KCNF1, KCNIP1, KIAA0040, KRT5, KRT78, LOXL4, LRFN2, LRTM1, LUZP2, LY86, MARVELD3, MASP2, MKX, MMP9, MMRN1, MYH7, MYL1, MYO5C, NFIB, NKX2-5, NKX2-6, NKX2-8, NPBWR2, NR3C1, OR11A1, PAX1, PDGFRB, PDLIM1, PDLIM3, PERM1, PIK3R6, PLEK2, PLEKHN1, PNMT, PPTC7, RAD9B, RBM44, RCSD1, RFX4, RHOV, RIPPLY3, SHH, SLC1A6, SLC22A16, SLC6A7, STEAP3, SYNDIG1, TAGLN, TG, TGM2, TMEM196, TP63, TPBGL, TRMT9B, TUBB6, UPB1, VGLL2, VIT, XK, ZPLD1

Column: elife-28415-fig2-data1.xlsx-NT_v_HH11_Invasive_Front_txt-Name
Genes (677): ABCA13, ABCA7, ABLIM2, ABLIM3, ACACB, ACAN, ACOT11, ADAMTS13, ADAMTS15, ADAMTS19, ADAMTSL2, ADAMTSL3, ADCYAP1, ADGRG3, ADGRL4, ADGRV1, ADORA2A, ADPRHL1, ADRA1B, ADRB3, AFAP1L1, AFF3, AHSG, AKAIN1, ALLC, ALX1, AMER1, AMPD3, ANGPT4, ANKK1, ANKLE1, ANKRD13D, ANKRD29, ANKRD55, ANO1, ANO4, ANO6, ANO9, ANXA13, ANXA6, APLNR, APOH, AQP8, AR, ARAP3, AREG, ARHGEF37, ARHGEF9, ARID5B, ASB11, ASB12, ASB15, ASNS, ASS1, ATF3, ATP10B, ATP2A3, ATP4B, ATP6V1G3, B3GNT7, B4GALNT3, BAAT, BACH2, BATF, BLK, BPIFB4, BRD2, BRDT, BRICD5, BRINP3, C14orf39, C1QTNF5, C3AR1, C3orf52, C7, C9orf152, CA12, CACNB1, CAD, CADPS2, CALB1, CALCA, CAMKV, CATIP, CAV1, CAV3, CAVIN1, CBLN4, CBX4, CBX7, CCDC125, CCDC170, CCDC177, CCDC33, CCDC60, CCDC89, CCL4, CCM2L, CD226, CD34, CD80, CD83, CD93, CDH10, CDH12, CDHR4, CDKN1A, CEBPB, CELF4, CELSR2, CEP131, CEP135, CFAP44, CFAP99, CFD, CHAC1, CHRDL1, CHRM3, CHRM5, CHRNB3, CHRNB4, CHST9, CIDEA, CLCA2, CLDN19, CLIC5, CLUL1, CNGA2, CNMD, CNTFR, CNTN3, CNTN6, COL13A1, COL16A1, COL19A1, COL23A1, COL2A1, COL4A2, COL4A4, COL8A1, CPA2, CPEB2, CPED1, CPO, CPXM2, CRABP2, CRACDL, CRB1, CRHR1, CRYBB2, CRYBG2, CSMD3, CSPG4, CST7, CWH43, CXCL8, CYP21A2, CYTH4, DBX1, DCAKD, DDC, DDO, DDX4, DEFB1, DERL3, DHRS13, DHX58, DIO1, DIRAS2, DLGAP2, DLK1, DLX3, DLX5, DLX6, DMRT2, DNAH14, DNAI4, DND1, DOK2, DOK5, DSCAM, DSCAML1, DYNLT4, EBF3, EDIL3, EDN1, EDN2, EFHC2, EIF5B, ELK3, EMCN, EMX2, ENTREP1, EPHA3, EPHA4, EPHA7, EPHB1, EPYC, EREG, ERG, ERN2, ESM1, ESYT3, F9, FA2H, FAM162B, FAM3D, FAM47E-STBD1, FAM81A, FANCB, FBXO40, FBXO43, FBXO47, FETUB, FGF10, FGF18, FGF7, FGF8, FGL1, FIBIN, FLT4, FOXC2, FOXG1, FOXI3, FOXN4, FOXRED2, FREM2, FRRS1, FST, FSTL3, FSTL5, FZD10, GABRA4, GALNT17, GASK1B, GATA6, GBE1, GBX2, GC, GCNT4, GDF2, GFRAL, GIPC3, GJB6, GJD4, GLIS3, GMIP, GNA14, GNAZ, GPR139, GPR143, GPR151, GPX3, GRB7, GREB1, GREM2, GRIFIN, GRIN2C, GRIN3A, GRIN3B, GRM4, GRM5, GRP, GSC, GUCY2C, HAO1, HAO2, HAPLN1, HARBI1, HAVCR1, HBG1, HBG2, HBZ, HCN4, HEG1, HES5, HGD, HGFAC, HK3, HLX, HMX1, HNF4A, HOMER1, HOXA1, HOXA2, HOXA3, HPGDS, HPS1, HRG, HRH1, HRH3, HS3ST5, HSD3B2, HTR1B, HTR1F, HTRA3, IFITM10, IGSF1, IGSF5, IHO1, IL10, IL17B, IL1R2, IL1RAPL2, IMPG1, IMPG2, INSYN1, IRX1, ISL1, ITGB2, ITGBL1, ITPR3, IYD, JAG2, KBTBD12, KCNE4, KCNF1, KCNH1, KCNJ16, KCNK3, KCNS3, KCNT2, KCNU1, KCTD14, KIT, KITLG, KLHL1, KLHL30, KLHL38, KLHL40, KRT75, KRT78, KRT8, KSR2, LAMB3, LAMC1, LAMC3, LAPTM5, LCAT, LDHD, LECT2, LGALS2, LGALS4, LHX2, LINGO2, LIPG, LIX1, LMO2, LNP1, LOXL4, LRFN2, LRIT3, LRRC32, LRRC52, LRRC56, LRRC74B, LUM, LUZP2, LY86, MAB21L3, MACC1, MALRD1, MAN1C1, MAP3K6, MAT1A, MATK, MCOLN3, MEF2C, MEOX2, MEP1B, METRN, MGAT5B, MICALL2, MKX, MMP9, MOCOS, MOV10L1, MRC2, MSC, MTMR12, MUSTN1, MXRA5, MYBPC3, MYO15A, MYOC, MYOCD, MYOM1, MYOZ2, NAALAD2, NANOS1, NCAM2, NCF2, NCF4, NEK10, NEUROD6, NFAM1, NFIB, NGFR, NHERF4, NIPAL2, NKX2-5, NKX2-6, NKX2-8, NMNAT3, NOG, NOL4, NOS3, NOXO1, NPAS2, NPBWR1, NPFFR2, NPHS2, NPTX1, NPY, NPY5R, NR0B1, NR4A2, NR5A1, NRG1, NRG2, NRIP3, NRXN3, NT5C1A, NTN1, NTNG1, NTRK2, NTSR1, NXPH1, OGG1, OLFM4, OLFML2B, OPN3, OPN5, OPRD1, OR11A1, OSTN, OTC, OTOA, OTOF, OTOG, OTOP1, OTOR, OTX2, PABPN1L, PADI3, PAFAH2, PAH, PALMD, PAPPA2, PARD6A, PARM1, PAX1, PAX2, PCDH15, PCP4, PCSK5, PDE1B, PDE4D, PDE8B, PDGFB, PDZK1IP1, PERP, PGC, PGLYRP2, PHACTR1, PHEX, PHGDH, PIGR, PIM1, PINLYP, PITPNM1, PKIB, PKP2, PLAC8, PLB1, PLCB2, PLCXD1, PMEL, PNOC, POPDC1, POU4F3, PPARA, PPARGC1A, PPDPFL, PPP1R1B, PRDM12, PRDM16, PRKAA2, PROC, PROK2, PRRG3, PRRX1, PRRX2, PSCA, PSPH, PTAFR, PTCHD1, PTPN22, PTPN3, PTPN5, PTPRE, PTPRK, QRFPR, RAB37, RAC2, RANBP3L, RAP2B, RASD2, RASSF6, RBBP8NL, RBM47, RBP2, RCSD1, RERG, RFLNB, RFTN1, RGCC, RGS1, RGS8, RHBDL1, RHBDL3, RHBG, RHOC, RHOV, RIBC2, RIPPLY3, RNF150, RNF17, RNF222, ROBO3, RORB, RPRML, RTN1, RTN4RL1, RXFP1, RYR3, SACK1F, SAMD11, SATB2, SBK1, SCEL, SCML4, SCN3A, SCRN2, SDCBP2, SEMA3B, SEMA6B, SERPINB2, SGIP1, SGK1, SH2D2A, SH2D4A, SH3BGR, SH3BGRL2, SH3TC1, SHH, SHISA2, SIAH3, SIGIRR, SIX1, SIX6, SKIC2, SLC12A1, SLC12A5, SLC16A12, SLC25A40, SLC25A47, SLC30A10, SLC34A2, SLC38A6, SLC45A3, SLC46A1, SLC46A2, SLC46A3, SLC4A9, SLC5A7, SLC5A8, SLC6A1, SLC6A4, SLC8B1, SMPX, SNPH, SOWAHA, SOX2, SPINK7, SPNS2, SPNS3, SPON2, SPRY2, SPTB, SPTLC3, SPTSSB, SRRM3, SSPN, SSTR1, ST18, ST8SIA6, STAB2, STARD8, STC2, STK31, STMN3, STMN4, SUSD4, SUSD5, SYNDIG1, SYNPO2, SYNPO2L, SYT4, SYT8, TAGAP, TAGLN, TBX18, TBX3, TBX4, TBXT, TEKT5, TFPI, TFPI2, TGFBR2, TGM2, THRSP, THSD7A, TIMP3, TLR3, TLX1, TLX2, TMC1, TMC3, TMEM144, TMEM204, TMEM268, TMEM35B, TMEM45A, TMEM81, TMPRSS3, TMPRSS4, TMTC4, TNFRSF4, TNFRSF8, TNFSF11, TNMD, TNNI2, TNR, TOPAZ1, TRABD2A, TRIL, TRIM27, TRPV3, TRPV4, TSC22D3, TSPAN1, TTR, TWIST1, UBASH3A, UNC45B, UPK1B, USP2, UTS2R, VGLL1, VGLL2, VIPR2, VPS37D, VWA2, WDFY4, WEE2, WFIKKN2, WIF1, WIPF3, WNT7B, XIRP1, ZBTB6, ZNF777, ZNF804B, ZNRF3, ZP4, ZPLD1

Column: elife-28415-fig2-data1.xlsx-NT_v_HH13_Invasive_Front_txt-Name
Genes (952): ABCA12, ABCC3, ABHD3, ABLIM2, ABLIM3, ACACB, ACAP3, ACKR5, ACOT11, ACTA1, ACTG2, ACTN4, ACVRL1, ADAMTS10, ADAMTS12, ADAMTS19, ADAMTS2, ADAMTSL3, ADARB2, ADCY2, ADCY3, ADCY7, ADCYAP1, ADGB, ADGRA2, ADGRB1, ADGRB3, ADGRL4, ADORA2A, ADPRHL1, ADRA1B, ADRB3, AFAP1L1, AGBL3, AGMO, AGT, AGTR2, AGXT2, AIF1L, AIRE, AK9, AKAIN1, AKAP14, AMPD1, AMPH, AMZ1, ANGPT4, ANKFN1, ANKK1, ANKLE1, ANKRD13D, ANKRD33B, ANKRD55, ANKS4B, ANO1, ANO6, ANPEP, ANTKMT, ANTXR1, ANXA6, AOAH, AOC1, APC2, APLNR, APOLD1, AQP1, ARAP3, ARHGAP25, ARHGAP40, ARHGEF33, ARHGEF37, ASB12, ASB15, ASTN1, ATP10B, ATP10D, ATP12A, ATP2A3, ATP2B2, ATP4B, ATP7B, ATP8B1, B3GNT4, B4GALNT3, BAAT, BACH2, BBOF1, BCL11A, BCL2L14, BCO2, BEST1, BEST3, BLK, BMX, BNC1, BPIFB3, BPIFB4, BRD2, BRDT, BTN1A1, C14orf39, C1QTNF12, C1QTNF2, C1QTNF6, C3AR1, C3orf52, C6orf163, C7, CA2, CAB39L, CABP1, CACNA1H, CACNG2, CALCA, CALCRL, CALD1, CALML4, CAPN8, CARD11, CASQ2, CATIP, CAV1, CAVIN3, CBFA2T3, CBLN4, CCBE1, CCDC125, CCDC170, CCDC177, CCDC198, CCDC3, CCDC33, CCDC82, CCL4, CCM2L, CCNA1, CD34, CD80, CD83, CD93, CDH10, CDH12, CDH20, CDH5, CDH6, CDHR4, CDK5RAP3, CEBPB, CEP131, CFAP44, CFAP65, CFAP70, CHAC1, CHGB, CHMP4C, CHODL, CHRDL2, CHRM3, CHRM5, CHRNA6, CHRNB3, CHRNB4, CHST8, CHST9, CIB1, CIDEA, CILP, CIMAP2, CIMIP5, CITED4, CLC, CLDN11, CLDN4, CLMP, CLVS1, CNNM1, CNTFR, CNTN1, CNTN3, COL12A1, COL13A1, COL16A1, COL23A1, COL25A1, COL2A1, COL4A1, COL4A2, COL7A1, COLQ, CPA2, CPED1, CPLX1, CPO, CPXM2, CRABP2, CRACR2A, CREG1, CRHR2, CRP, CRYAA, CRYBA4, CRYBB2, CSMD3, CSPG4, CSRP2, CST7, CTSS, CXCL12, CXCL8, CYGB, CYP11A1, CYTH4, DACT1, DACT2, DCAKD, DCN, DDC, DDX4, DEFB1, DERL3, DES, DHRS13, DIPK2B, DIRAS2, DLK1, DLL4, DLX1, DLX3, DLX5, DLX6, DMBX1, DMRTB1, DNAH1, DNAH14, DNAI4, DNASE1L2, DND1, DOCK8, DOK5, DRAXIN, DRC11, DSCAM, DSP, DUSP6, DUSP8, DYDC1, EBF1, EBF2, EBF3, EDIL3, EDN1, EDN2, EFHC2, EGFL7, EGR4, EHD4, EIF5B, ELF3, ELFN2, ELK3, ELN, EMCN, EMP1, ENDOD1, ENG, ENO2, ENPP1, ENPP3, ENTPD1, ENTPD3, EOMES, EPHA3, EPHA5, EPHA6, EPYC, ERBB4, ERC2, EREG, ERG, ERN2, ESAM, ESM1, ESR2, ESYT3, ETV4, EYA1, EYA2, EYA4, EZR, F2R, F2RL2, FA2H, FADS6, FAH, FAM110D, FAM124A, FAM13C, FAM162B, FAM181A, FAM20A, FAM3B, FAM3D, FAM43A, FAM53B, FAM81A, FANCG, FASLG, FBLN7, FBXO43, FBXO47, FCER2, FDFT1, FES, FFAR4, FGD4, FGD6, FGF10, FGF7, FGF8, FGFBP2, FGG, FGL1, FHAD1, FLI1, FLT1, FLT4, FMN2, FOXC2, FOXD1, FOXG1, FOXI3, FOXL2, FOXO1, FREM2, FSCN2, FSTL3, FSTL5, FXYD6, FYB2, FZD2, GABBR2, GABRA6, GAD2, GAL3ST1, GATA4, GATA5, GATA6, GCHFR, GCNT4, GDF10, GDPD1, GFRA4, GFRAL, GGT5, GJA1, GJA4, GJA9, GJB1, GJB6, GJD4, GLB1L, GLIS1, GLIS3, GMIP, GNAL, GNG13, GOLGA7B, GPC3, GPM6A, GPR143, GPR156, GPR37L1, GPR68, GPRC5C, GPX3, GRAP, GRB10, GREM2, GRIA4, GRIN2C, GRIN3A, GRIN3B, GRIP2, GRM1, GSC, GSG1L, GYPC, GZMA, HABP2, HAL, HAND1, HAO2, HAPLN1, HCN2, HECA, HEG1, HEYL, HGFAC, HHEX, HHIPL2, HHLA1, HLX, HMGCS1, HNF1A, HOGA1, HOXD3, HPGDS, HPS1, HPSE2, HPX, HSD17B2, HSD3B2, HSPB1, HTR1B, HTR1F, HTR6, IGFBP2, IGFBP4, IGFBP7, IGSF21, IGSF9, IKBKE, IL10, IL13RA2, IL16, IL17REL, IL18R1, IL1R2, IL20RA, IL2RG, IMPG2, IQGAP2, IRX6, ISL1, ITGBL1, ITIH5, ITPR3, JAG1, KAZALD1, KBTBD11, KBTBD12, KCNA5, KCND2, KCNE4, KCNJ16, KCNJ6, KCNQ3, KCNS1, KCNS3, KDR, KIF26A, KIF26B, KIRREL3, KITLG, KLHDC7A, KLHL25, KLHL38, KLHL4, KLHL40, KLHL6, KNG1, KRT4, KRT5, KRT78, KRT8, KYNU, LAD1, LAMA3, LAMA4, LAMB3, LAMC2, LAMC3, LAPTM5, LAT2, LCMT2, LDHD, LGALS1, LGALS4, LHX2, LHX6, LINGO2, LIX1, LMCD1, LMO2, LMO7, LMOD1, LMX1A, LMX1B, LOXL4, LPAR1, LRRC32, LRRC4C, LRRC74B, LRRC9, LRRN3, LRTM1, LUM, LY75, LYPD2, MAB21L2, MAB21L3, MACC1, MAL, MAMDC2, MAN1C1, MAOA, MAOB, MAP1A, MAP3K6, MAPK13, MAPK8IP1, MARVELD3, MASP1, MASP2, MAT1A, MATN1, MC1R, MC5R, MCTP1, MCTP2, MDGA2, MECOM, MEF2C, MEGF6, MEIG1, MEP1B, METAP1D, MGAT4C, MGAT5B, MGP, MIS12, MKX, MLC1, MLPH, MMP2, MMRN2, MOCOS, MOXD1, MPEG1, MPL, MRC2, MSC, MSX1, MTTP, MXRA5, MYBPC3, MYCT1, MYF5, MYF6, MYH13, MYL1, MYLK2, MYO3B, MYOC, MYOCD, MYOD1, MYOM1, MYOZ2, MYT1, NAALAD2, NALF2, NANOG, NCAM2, NDNF, NDRG1, NEU3, NEURL1B, NEUROD6, NFATC2, NFKBIZ, NGFR, NIBAN1, NIPAL2, NKD1, NKX2-5, NKX2-6, NKX2-8, NLRC3, NME1, NMUR1, NOL4, NOS3, NOXRED1, NPBWR1, NPFFR2, NPR2, NPY, NR1H4, NR2E1, NR4A3, NR5A1, NRCAM, NRIP3, NRK, NRN1, NRP1, NRXN3, NTMT2, NTN1, NTNG1, NTRK1, NTSR1, NUAK2, NXNL1, NYX, OGG1, OIT3, OLFM4, OLIG3, OPN5, OSR1, OSTN, OTC, OTOA, OTOG, OTOGL, OTOR, OTULINL, PABPN1L, PAFAH2, PAH, PAMR1, PAOX, PARM1, PARP8, PAX1, PCARE, PCDH15, PCSK1, PCSK2, PCSK5, PDE1B, PDE4D, PDE8B, PDGFD, PDIA2, PDZD7, PDZK1IP1, PGC, PHACTR1, PHC3, PHF21B, PHYHIPL, PIGR, PIK3R5, PIK3R6, PIKFYVE, PIM1, PITPNM1, PITX1, PITX3, PKN3, PLAGL1, PLB1, PLCD4, PLCXD1, PLEKHG7, PLEKHH1, PLP1, PLPP2, PLS1, PLVAP, PLXNC1, PLXND1, PMEL, PNPO, PODXL2, POMT1, POPDC1, POPDC2, POPDC3, PPARGC1A, PPDPFL, PPFIA4, PPM1J, PPM1K, PPP1R17, PPP1R1B, PPP1R1C, PPP2R2C, PPTC7, PRDM16, PRDM6, PRDM8, PROK2, PRRG3, PRRX1, PRRX2, PSCA, PSD2, PTCHD1, PTGFR, PTH1R, PTN, PTPN22, PTPN6, PTPRB, PTPRK, PTPRQ, PTPRZ1, PTX3, R3HDML, RAB37, RAD21L1, RAMP2, RAPSN, RASGEF1C, RASGRP1, RASGRP3, RASSF6, RAX2, RBBP8NL, RBM20, RBM47, RBP7, RBPMS2, RCCD1, RCSD1, RDH5, REPS2, RET, RETREG1, REV3L, RFLNB, RFTN1, RGR, RGS1, RGS22, RGS3, RHBG, RHOBTB1, RIMS3, RNF150, RNF17, RNF212, RNLS, RPH3A, RRAD, RSPO3, RSPO4, RTN1, RUNX1T1, RUNX2, RUSC2, RYR2, RYR3, S1PR1, S1PR4, SAMD11, SAMSN1, SBK1, SCARF1, SCEL, SCIN, SCN2A, SCRG1, SCRN2, SCUBE2, SEC16B, SEMA3B, SEMA3C, SEMA3E, SEMA3G, SERPINB2, SERPINI1, SETBP1, SEZ6L, SH2D4A, SH2D4B, SH3BGRL2, SH3BP2, SH3GL3, SH3RF3, SH3TC1, SHH, SHISA2, SHOC1, SIGIRR, SIX1, SIX6, SKAP1, SLA, SLC12A5, SLC14A2, SLC16A12, SLC16A8, SLC17A8, SLC25A12, SLC25A47, SLC26A6, SLC30A10, SLC34A2, SLC38A4, SLC38A6, SLC45A3, SLC4A9, SLC6A11, SLC6A12, SLC6A14, SLC6A17, SLC6A7, SLC7A14, SLC8B1, SLCO3A1, SLCO4A1, SLITRK5, SMAD6, SMOC2, SMYD1, SNAI1, SNAP91, SNCA, SNTG1, SNTG2, SORCS3, SOX10, SOX18, SOX2, SPAM1, SPHKAP, SPINK5, SPINK7, SPNS2, SPNS3, SPON2, SPRY1, SPRY2, SPRY3, SPTBN4, SPTLC3, SPTSSB, SRMS, SRRM3, SSTR1, SSTR2, ST8SIA6, STAB2, STARD4, STAT2, STEAP4, STK31, STMN2, STRA8, SVOP, SYN3, SYNDIG1, SYNPO, SYNPO2L, SYT2, SYT4, SYT6, SYTL3, TAFA1, TAGAP, TAGLN2, TAGLN3, TAL2, TAP1, TBR1, TBX18, TBX2, TBX20, TBX3, TBX6, TBXT, TC2N, TCF15, TCF21, TECRL, TEK, TENM2, TESC, TFPI, TG, TGFBR2, TGM2, TGM4, THSD7A, TIFA, TLR3, TLX1, TLX2, TM6SF2, TMC1, TMEM132E, TMEM170B, TMEM204, TMEM207, TMEM255B, TMEM268, TMEM37, TMPRSS4, TNMD, TNNI1, TNNT2, TNNT3, TNR, TNS4, TOGARAM2, TOX, TREML2, TRIL, TRIM55, TRPC5, TRPM8, TRPV3, TSPEAR, TTBK2, TWIST1, TXLNB, UAP1L1, UBXN11, UNC45B, UNC5A, UNC5B, UPK1B, USH1G, UTS2R, VCAM1, VDR, VEGFD, VGLL1, VGLL2, VNN1, VSIR, VTCN1, VWA2, WDFY4, WDR72, WEE2, WFDC2, WFIKKN2, WIF1, WIPF3, WNT5B, WNT7B, WSCD2, XAF1, XK, ZBBX, ZBTB20, ZC2HC1B, ZDHHC8, ZFAND2B, ZFHX4, ZIC1, ZIC3, ZNF488, ZNF541, ZNF692, ZP3, ZPBP
